Gene lists read by software from the paper's tables and supplementary files (Rummagene). Names were converted to human gene symbols, whatever the organism studied; row order is not kept.

Genes (119): ACAP1 ARHGAP15 ARHGAP25 ARHGAP30 ARHGAP9 CCL5 CCR2 CCR7 CD2 CD247 CD27 CD28 CD38 CD3D CD3E CD3G CD40 CD48 CD52 CD53 CD6 CD79A CD86 CD8A CFH CFHR1 CLEC2D CORO1A CSF2RB CST7 CYBB DOCK11 DOCK2 DOK2 EVI2B F5 FCRL3 FCRL5 FYB1 GIMAP4 GIMAP5 GIMAP6 GIMAP7 GLYR1 GPR171 GPR18 GPSM3 GZMK HCLS1 HCST ICOS IFFO1 IKZF1 IL10RA IL16 IL2RB IL2RG IL7R INPP5D IRF4 ITGA4 ITK ITM2C KLHL6 KLRD1 KLRK1 LAT LAX1 LCK LCP2 LILRB1 LPXN LY9 MAL MFNG MPEG1 MS4A1 MS4A6A MZB1 NCF4 NCKAP1L NLRC3 P2RY8 PAG1 PARVG PAX5 PIK3CD PLAC8 PLEK PRKCB PRKCQ PTPRC PTPRCAP PVRIG RIPOR2 SASH3 SELL SELPLG SH2D1A SIRPG SIT1 SLAMF1 SLAMF6 SPNS1 STAT4 STK10 TARP TBC1D10C TBX21 TCL1A THEMIS2 TIGIT TLR1 TNFRSF4 TRAF3IP3 TRAT1 VAMP5 XCL1 XCL2
Column: j_med-2026-1389_suppl_002.xls-Supplementary_Table_1-Unnamed_25

Paper: PMC13377578
